Paper: PMC8421510
Gene lists read by software from the paper's tables and supplementary files (Rummagene). Names were converted to human gene symbols, whatever the organism studied; row order is not kept.

Column: 41419_2021_Article_3984.nxml--Unnamed_2
Caption: The mitochondrial dysfunction cell models (H**1**)  Identification of downregulated genes of complex I in H1299 ρ0 and ρ+ cellsSymbolNDUFS1NDUFS2NDUFS4NDUFS5NDUFS6NDUFA2NDUFA3NDUFA5NDUFA8NDUFA9NDUFA10NDUFV1NDUFV2NDUFB5
Genes (14): NDUFA10, NDUFS4, NDUFS5, NDUFA5, NDUFV1, NDUFS1, NDUFS2, NDUFV2, NDUFA3, NDUFA2, NDUFS6, NDUFA8, NDUFA9, NDUFB5
